Gene lists read by software from the paper's tables and supplementary files (Rummagene). Names were converted to human gene symbols, whatever the organism studied; row order is not kept.

Genes (8): C12orf57 C2 C3 C4A C5 C6 C7 C9
Column: pone.0139754.s002.xlsx-HRpeak-Control; pone.0139754.s002.xlsx-HR60s-Control; pone.0139754.s002.xlsx-HRR60s-Control; pone.0139754.s002.xlsx-Lapeak-Control; pone.0139754.s002.xlsx-NAd_At_Exhaustion-Unnamed_10; and 3 more
Caption: throughout the protocol in the three groups are presented in (Fig 3A and 3B, **S2 Fig**)  Heart rate and blood parameters data.(XLSX)  Click here for additional data file

Paper: PMC4619310
